Paper: PMC12213176
Source: Rummagene, which extracts columns of genes from supplementary tables. Genes are given as human symbols even where the study used another organism, and not in the table's order.

Column: jfda-33-02-119.nxml-Table_1-Name
Genes (18): ACE AKT1 AR BCL2 BRAF CASP3 CCND1 CXCL8 EGFR HIF1A IL2 IL6 MMP9 PPARG PTGS2 SRC TLR4 TNF
